Paper: PMC8357660
Gene lists read by software from the paper's tables and supplementary files (Rummagene). Names were converted to human gene symbols, whatever the organism studied; row order is not kept.

Column: 13353_2021_641_MOESM4_ESM.docx-0-Cells_vs_cells_GENES; 13353_2021_641_MOESM5_ESM.docx-0-Relative_expression_SD_Gene
Caption: layer (Supplement Tables 2 and 3). From this step, we focused on the ALCAM, CD**4**  Supplementary file4 (DOCX 30 KB)
Genes (43): ACTA1 ALCAM ANGPTL4 C5AR1 CD163 CD1A CD1D CD209 CD34 CD40 CD68 CD69 CD70 CD83 CD86 CDH5 CNN1 CSF1R DDR2 ENG EPCAM FCER2 ICAM2 IL1R2 IL2RA ITGA1 ITGA2 KRT5 KRT8 MYH10 MYH9 MYOCD NOS3 PECAM1 RETN S100A4 S100A8 SELP SMTN TEK TNFRSF8 VCAM1 VWF
